Paper: PMC10700460
Source: Rummagene, which extracts columns of genes from supplementary tables. Genes are given as human symbols even where the study used another organism, and not in the table's order.

Column: 428_2023_3627_MOESM1_ESM.docx-1-Gene
Caption: an AmpliSeq Custom Panel (AmpliSeq Designer, Thermo Fisher Scientific) encompassing the hotspot regions of **2**  (DOCX 128 kb)
Genes (31): ASXL1, BRAF, CALR, CBL, CEBPA, CSF3R, DNMT3A, ETNK1, EZH2, FLT3, GNAS, HRAS, IDH1, IDH2, IKZF1, JAK2, KIT, KRAS, MPL, NPM1, NRAS, RUNX1, SETBP1, SF3B1, SRSF2, STAG2, STAT3, TET2, TP53, U2AF1, ZRSR2

Column: 428_2023_3627_MOESM1_ESM.docx-2-Gene
Caption: an AmpliSeq Custom Panel (AmpliSeq Designer, Thermo Fisher Scientific) encompassing the hotspot regions of **2**  (DOCX 128 kb)
Genes (17): ASXL1, CBL, DNMT3A, FLT3, IDH1, IDH2, KRAS, NRAS, RHOA, RUNX1, SETBP1, SF3B1, SRSF2, TET2, TP53, U2AF1, ZRSR2
